Gene lists read by software from the paper's tables and supplementary files (Rummagene). Names were converted to human gene symbols, whatever the organism studied; row order is not kept.

Genes (20): APOBEC3G BIRC5 CD40 CD86 CD8A CYBB GBP2 GNLY HSPA1A ICAM1 IRF7 ISG15 PLAAT4 PSME1 PTK2B RNASEL TNFSF10 TRIM22 TRIM5 ZC3HAV1L
Column: fimmu-11-576914.nxml--Gene_Pair1
Caption: 39 unique IRGs, most of which encoded molecules related to antimicrobials and cytokines ( **Table 1**)  Information on the 23-IRGPLTBP2LYZGBP2LTBP3PLXNB2NENFCMTM8IKBKESEMA7ASOS1STC1TRIM22DDX17BIRC5EDNRAAKT1CCL17NGFRPLXNA1SHC4LHBIL1RN

Genes (22): AKT1 BIRC5 CCL17 CMTM8 DDX17 EDNRA GBP2 IKBKE IL1RN LHB LTBP2 LTBP3 LYZ NENF NGFR PLXNA1 PLXNB2 SEMA7A SHC4 SOS1 STC1 TRIM22
Column: fimmu-11-576914.nxml--Gene_Pair2

Paper: PMC7604355
